Paper: PMC5864884
Source: Rummagene, which extracts columns of genes from supplementary tables. Genes are given as human symbols even where the study used another organism, and not in the table's order.

Column: 41419_2018_415_MOESM6_ESM.xlsx-Sheet1-Genes
Caption: and confirmed by pathology. Detailed information of the patients is shown in Supplementary Table **3**  Supplementary Table 2
Genes (89): HDAC1, RPS6KB1, MAPK14, FADD, ATG7, RAB24, ATG10, HDAC6, ATG5, IRGM, ATG9A, GABARAPL1, B2M, WIPI1, CTSB, NFKB1, GABARAPL2, ATG12, TGM2, ULK1, EIF4G1, AMBRA1, BID, IFNG, TMEM74, HTT, CTSS, ATG16L1, ATG4B, ULK2, AKT1, DRAM1, UVRAG, BAK1, ATG4D, PIK3CG, RB1, APP, BAD, DAPK1, PIK3C3, ATG9B, SNCA, TNF, ATG4A, SQSTM1, BCL2, RGS19, MAP1LC3A, CDKN2A, IGF1, MAPK8, CDKN1B, LAMP1, MAP1LC3B, HPRT1, HSP90AA1, CTSD, ESR1, BECN1, BAX, HSPA8, ACTB, CLN3, PIK3R4, INS, HGS, TGFB1, FAS, GAPDH, TNFSF10, PTEN, BNIP3, BCL2L1, GABARAP, NPC1, ATG16L2, PRKAA1, TP53, CXCR4, DRAM2, EIF2AK3, RPLP0, ATG3, ATG4C, GAA, CASP8, CASP3, MTOR
